Gene lists read by software from the paper's tables and supplementary files (Rummagene). Names were converted to human gene symbols, whatever the organism studied; row order is not kept.

Genes (9): ACAN, ADAMTS4, ADAMTS5, COL10A1, COL2A1, PLG, RUNX2, TIMP1, TIMP2
Column: v1.xml-Table_9-Partner

Paper: PMC13679252
